Gene lists read by software from the paper's tables and supplementary files (Rummagene). Names were converted to human gene symbols, whatever the organism studied; row order is not kept.

Genes (1533): PNPLA3, OIP5, SRR, PKN3, CTNNAL1, ANKLE1, ELP4, CKAP2L, SAC3D1, PDAP1, CRYGS, HCFC1R1, ELOVL6, TSPAN10, NUDT14, DRC4, SLC31A1, GAS1, CDH1, ZC3H12C, FCGR2B, FABP5, EIF5B, POC1A, PRKACB, TCAIM, NR2F6, ARL6, CD274, MSR1, NUP43, GINS4, TBL1X, PFN1, PLA2G12A, HDDC3, BIK, TTC22, P4HA2, SENP8, HEMK1, PTPDC1, AICDA, PSPH, NCAPG2, ARPC4, GINS3, ARNT, LARS1, GPR19, ADD2, NEO1, MEA1, TMEM53, SIRT4, FOXM1, MCM4, CEP89, KLHL22, DDIAS, GAPT, SLC7A11, ATG10, BCAT1, SPAST, TRIOBP, PIF1, WLS, PDCL, CPOX, ACTG1, FGD2, DCAF7, SKIC8, HSPA8, ZNF397, DONSON, ACAA2, UHRF1, POLR1G, RAC2, TBC1D8B, PYCR3, ZC2HC1A, DHRSX, ZNF567, SETD9, TSPAN4, MPND, RAD54L, METTL13, KLB, DNASE2B, MYBL2, SSX2IP, ELAVL1, SHCBP1, TAF9B, PTPN18, PUS10, LSM4, TRIM5, CASQ1, CBX2, THYN1, RRM2, QTGAL, SPAG5, CDKN2C, LDAH, NDUFA11, CLIP4, KIF26A, SLC39A9, H2AX, SHQ1, NT5M, TBCE, PTPRK, SYK, TUBB, OAZ1, DRC9, LDHA, DHX8, ADGRG5, SOX2, UNG, HAUS1, PAGR1, TAF1B, ZNF674, RNF170, FAM111B, PIN4, CEACAM21, GDI2, PTER, EBI3, SAMD14, PGM2, HMGB2, SH3BGR, DCPH1, SGK1, MAD2L1, TCEAL9, CENPK, FERMT3, PHPT1, KIAA0930, ADAMDEC1, SCFD2, ACOT13, MSRB2, RGL1, CSTB, ERCC8, GCSAM, PRDX2, KIF11, CCDC15, TCHP, FLT1, FBN2, CEP162, PIGM, EAF2, PANK1, APOBEC3B, PCLAF, SPIDR, TDRKH, MCM6, EHD3, FERRY3, AGPS, NRXN1, ARHGAP19, MSH3, EPDR1, TST, CCL22, RIDA, HIBCH, MRPS11, MAST2, THAP2, SYNJ2, MYO1B, SLC25A17, TNFSF13B, SSRP1, NMRK1, PSMG1, SHMT1, MOSPD2, PIMREG, AGA, CEP43, RIBC2, SMTN, EEF1AKMT1, PLEKHA8, ITGB3BP, ALDH6A1, FAH, CHCHD3, SLC39A4, GEMIN6, ANXA6, ACADM, GGCT, PARP1, IMPDH2, RLN2, TTK, RAD52, PARP9, TESPA1, PRDX1, ZNF347, LPXN, TMEM14C, TNFSF10, TIMM8B, COL8A2, DHCR7, IARS1, CASP1, HAUS4, ZNF771, ZMYND8, RTKN2, ZNF609, IFI35, KHDC1, FEN1, EBP, CENPU, PBOV1, ATP5PD, RAB13, H1-1, CRLS1, TCF19, TEDC2, PPHLN1, BATF, CETP, CRIPT, WDR18, FADS1, CYP1B1, VEGFA, E2F2, VSIG10, BCKDHB, MPZL1, GTPBP10, PTGR1, CKLF, DIAPH3, ABRACL, NT5DC2, ORC2, PPAT, TAFA5, GINS1, FKBP3, PCBD1, OGDH, KCNS3, PHKB, CENPO, HSD17B8, SMCO4, BET1, ZNF93, CWC27, CDCA2, RPE, WDR54, GTPBP8, MYB, PPP1R10, SAMD4A, CDC25C, THEM5, HLTF, DNASE1, FBXO31, GLCCI1, PCSK6, DTYMK, PDLIM5, GPER1, FZD2, PSMB3, AIF1, TMEM230, HPSE, PHF14, STAMBPL1, GTF2H1, LAMTOR2, AK4, TICRR, GAMT, MBOAT2, CTNNA1, C17orf58, TMEM106C, SLAMF1, AGFG2, SGO2, SCD5, VANGL1, CIP2A, ANXA2, ATP11C, CEP55, RFC2, IFT56, CDK5, FAM181B, POLR2L, POP1, MSH2, CAT, PFKFB3, OAS2, CEP85, KLHDC9, ZNF77, ISL2, SPC24, OSBPL1A, RPA1, NDUFB7, NUSAP1, ANXA4, TRPC4, ZNF718, RAB33A, SNRNP25, MYCBP, DHRS9, AIM2, GID4, SPINT1, CKS1B, MBOAT7, NPL, NRGN, NUDT6, ABCC12, IFT80, SRCAP, DHPS, SNTB1, LACTB2, KYAT1, MTHFD1, CLNS1A, POLD3, NDUFAF7, NEK2, IL6R, SLC38A12, LRRC34, PAX5, KIF2C, PNPLA4, NOS1, ZSCAN30, SLC39A14, ZNF404, ARMCX2, RBL1, CNPY2, CAMSAP2, NMBR, TFB1M, ACSL5, CLDN23, AGXT, ABHD2, EBNA1BP2, MND1, SV2B, SMG9, TTF2, PCCB, NUDT7, DTL, CDCA7, PXMP2, FBN1, TMA16, DYNLL1, EVI2A, BHLHE41, ARPP21, NUDT22, GINS2, DEPDC1B, GPX1, SLC37A4, ZNF605, OAS3, PPP1CA, ZC3HAV1L, ANLN, ZNF132, BLM, MELTF, NR1H3, LZIC, KLHL34, NCAPG, E2F8, TPM4, MKI67, FAM161A, CLPB, NPR2, NQO1, GNG11, CCDC150, HLCS, PRIM2, GPSM2, RFC3, EMCN, CDC7, CD36, NDC80, GLS, CBR4, SPATS2L, KIF14, INTS3, FCRLA, LAPTM4B, DYNC2LI1, VPS50, FKBP1B, RTEL1, SERPINI1, GTSF1, DHFR, NSD2, VKORC1L1, RMI1, ARL10, SLC25A19, NDUFC1, ZNF248, ALDH1L2, TYMS, CLGN, BID, MYOZ2, RUVBL2, ARL6IP6, LYRM7, FBXW2, CEP44, EPRS1, OSTF1, LRCH3, C6orf52, ZNF823, BRI3BP, PLPBP, MMAB, TM6SF1, DHX34, BRCC3, GLMP, PDZD11, ARHGAP31, ZFTRAF1, TMTC2, PPA2, CCNB2, WBP2NL, NEIL3, KCTD12, FILIP1L, MPPED2, HERC4, SKA1, M1AP, ZNF232, COX15, PLK4, TCF4, EXOSC2, KIF5A, MAP7, PLXNB2, C18orf54, MTHFR, PROCR, NDUFB5, JRK, DGKG, TRMT5, STMN1, SAE1, FIRRM, PAQR4, PRPSAP1, CAP1, KCNE5, MS4A7, LDLR, MRPS14, BBS10, FBXL13, CEACAM1, AKAP12, TMEM14A, KIF23, NHLRC3, NHLRC2, SPRED1, MLX, CLSPN, TBC1D19, PSAT1, TPI1, CHEK1, DNAJB6, LSM11, VDAC3, BATF3, PEX6, FAM13C, DBF4B, ZNF471, CASP2, ALDH5A1, CEP19, SNCA, THSD7A, MIF, ASPM, LOXL3, LRP8, KNTC1, NTHL1, NDUFA12, NLGN1, TBC1D24, RMI2, MRTFA, SCLT1, CSTF2, ABHD6, SYT12, BZW2, SPARC, ARV1, BTN3A2, STXBP4, SLAMF7, HJURP, PUS7L, CDC6, MKKS, PIGK, ZNF572, BCCIP, DHCR24, KLHL23, ZFP41, AK2, NQO2, THOC2, WDR77, FAM216A, BOP1, CDK4, FAM111A, POLA2, COMT, PRXL2A, AKR1A1, PRELID3A, CARD6, GK, CAMSAP3, PECR, SMAD9, EXO1, TRMT10A, PIR, UBE2T, SERPINF2, GBGT1, ACTL6A, EHHADH, ATRN, DLGAP5, GJC1, PKIA, SLC25A20, MSRB3, PRDX3, CMC1, PCTP, SAMD9L, SLAMF6, DEMA1, DECR1, ME2, THEM6, VGLL3, PHB1, GNAI1, RAD51, TMEM177, TGFB1I1, CARHSP1, DPP3, TMEM107, ENPP5, NAGS, DMD, ECHDC1, TOR1AIP2, IPO5, POLR3K, ZNF367, CCDC163, TTC39A, SRD5A1, HMMR, KANSL1, BARD1, FADS2, AHCY, ARHGEF6, FUT7, WDR76, SPC25, BPNT1, EIF1AY, CDCA5, APC, DCLRE1C, RMND1, TPGS2, SERP2, BIRC5, UBE2C, GCLM, SANBR, RBM14, TMEM163, CDKN3, EXOSC1, ANAPC16, RPA3, ESR2, MELK, ITGB2, CDK2AP2, TUBG1, SELENOH, LYAR, SFXN4, IFT122, UQCRQ, AKR1B1, AMOTL2, GZMB, CAMSAP1, PDZRN3, NABP1, WDR62, SGCB, DCAF12, FKBP1A, AIFM1, ZNF114, MAP3K20, RGS10, IMMT, CD96, E2F1, ATPAF1, HOXA1, RAD50, VPS41, CTNS, CD24, LRTOMT, PGAM5, LAMA5, NAPRT, HIRIP3, SPA17, STK3, SCN7A, FPGT, SHLD1, TK1, NIPSNAP3B, GRM8, SLC44A1, TNFRSF17, CDC25A, TMLHE, CHI3L2, ARHGAP11A, SMAD6, HASPIN, DDB2, CCDC34, PLSCR3, TBCK, TRPA1, RER1, NF1, IL2RA, MS4A4A, TRIM36, CHAF1B, GSS, PFKFB4, DYRK3, SMARCA1, NEDD8, GALE, CCNB1, MYH10, MEAK7, USP25, ATP4B, TTLL4, TMEFF1, GCAT, XYLB, ORC6, GIPC2, HEATR5A, HTATIP2, CDCA8, PHTF1, CHL1, CTSH, ASB13, TEX9, COX11, ARHGEF12, ENPP2, VWA5A, MTCH2, RB1, BICD2, ATXN10, PCBD2, ABAT, FCRLB, PFKM, PRKAR1B, BCAT2, ASTN2, NDUFAF2, ACTA2, ENTPD1, HPGD, FSD1L, WBP1L, GPALPP1, FASTKD1, ODF2, AURKB, ZBED2, MCM8, SKAP2, DHDDS, HIBADH, CPED1, KCNAB1, FKBP9, IL4I1, GAS6, SDCCAG8, ANAPC11, ASAH2B, TANC1, GON7, HMGCR, GOLPH3L, PUS7, PKM, CCDC125, UBR2, NT5DC4, PXDN, JPT1, CENPE, PHGDH, NFE2L3, FBXL4, DSCC1, SKA3, RBX1, MED18, IFNAR1, PSRC1, ALG10, TBC1D31, GSTP1, CCT6A, SORBS2, RUNX2, POLR2E, OTUD7B, MARCKSL1, SLC25A43, ARHGAP42, MATCAP1, PML, ARMC9, LSM14B, IFT25, CEP128, ZNF382, POT1, TMEM182, PHF19, LXN, H2AZ2, RAD9B, TMEM161A, KNOP1, SCCPDH, TRAIP, BRCA1, COMMD4, BFSP2, DPYSL2, JMJD4, TTC9C, ZKSCAN3, ARL11, POLD2, EXOSC3, SOX30, CHAC2, TPX2, CCT5, CSE1L, ZNF85, PDIA4, NME7, AGAP2, ZNF765, CYBC1, VPS35, KCND3, TRIM6, NUF2, KIF18B, UQCC1, THEM4, FH, SPATA6, HK2, OXR1, TOP2A, PTPN9, HADH, BLVRB, KIF24, ECT2, ARHGAP18, THAP10, SLC35B3, PRMT7, ARHGEF39, SCAND3, WDHD1, PEX13, CEP250, MCM3, WDR4, COQ3, GIN1, RPUSD3, CXCL13, GMNN, NCAPH, KIAA0319L, RRM1, TOX3, NLN, SLC25A40, DERA, MAPKAP1, PREPL, PSMA8, HPF1, KIF4A, ERO1A, SLC43A3, POLR1E, YIPF2, ESCO2, DMAC1, MRPL35, MAPK11, LGALS3, FBXO22, RAD51AP1, ICMT, MCM2, FANK1, PAK2, KIF15, MSRB1, COL27A1, CENPN, DCLRE1B, FKBP8, NAGA, SLC26A7, PTPRB, FANCA, RPS27L, INTS7, STYXL1, TTC39C, TRO, ARPC1B, KHK, NLGN4Y, B3GALNT1, CYFIP1, ROBO3, PARS2, APOL1, HTR3A, TONSL, KMO, RASGRF1, NFATC2IP, TMSB15A, DCAF17, RNASEH2C, ZCWPW2, CCDC181, EFCAB11, C1orf53, ATOX1, CDC20, AIFM2, ITGB3, CLIC5, CCNF, PDE6B, MPI, ITGB1BP1, DPCD, TSHZ2, CPNE2, NDUFA2, NIBAN2, OMA1, APCDD1, C1GALT1C1, NDFIP2, ORC1, VWDE, SRBD1, ALOX5AP, CAMKMT, METTL15, HDDC2, SPIN3, TRIM27, H2BC9, ELP3, ACP6, PRIM1, C1orf21, MCM10, PLS1, NADK, C11orf65, ELP6, HINT2, SLC12A8, BUB1B, TIMMDC1, ZNF117, RAB27A, B3GALNT2, RPP25, STOML1, MAST4, CFAP54, SAMHD1, CENPW, RFESD, PTCD2, NT5DC1, STAT1, LMNB1, ATIC, RSRC1, DOK3, MAP7D2, MEX3D, SLC17A9, PKD2, CDC45, TPMT, MPHOSPH6, AP3B2, H3C10, HIKESHI, ECHS1, CLCC1, S100A11, SIRPA, SOX6, IFI30, TPRG1, KATNAL1, AFG2A, UQCRC1, FBXL18, XRCC4, LIPA, UBFD1, ACOT11, CNTLN, NDUFAF3, SLC12A3, DNPH1, G3BP1, PLSCR1, INCENP, AGO3, SMC2, SIGMAR1, HDAC8, PGP, IGIP, CACYBP, SLC16A14, PNKD, SIRT5, PPT1, GPR82, AUNIP, CCND2, POP5, H4C3, ABCC5, APOC1, ERCC6L, FANCB, SLC38A9, LRP6, SLC25A15, NAV2, GATM, PRDX6, PPP2R1B, PAM, DIXDC1, ZC2HC1C, MGAT3, SLC35G1, NUDT1, MRPS16, NAA38, MED11, PTTG1, FCRL4, ARF3, ERI2, DMC1, GPR180, NEMP1, KIF20A, GAS2L3, GRIN2B, OAS1, UGDH, H3C3, WFDC2, NEDD4L, NCAPD2, VRK2, SCD, SUV39H2, CDK1, HMGN5, COL15A1, DNMT1, IQCH, QNG1, MGST3, PPFIBP1, AP1S1, CD180, PRC1, MPG, DLX6, GSTCD, FBXO43, CHEK2, C5orf63, TIPE2, STAU2, SPDL1, H2AC14, ANXA3, EEA1, KAZN, DEPDC1, BLNK, TIMELESS, CCL4, LRRC1, MRPL51, HS2ST1, MRPL52, RHBDL3, MCTS1, NREP, ZNF789, ZMYM6, MYL6B, H3C11, LARP4, LILRB1, AKR7A2, PNPO, DOK6, HSDL2, ETV7, TRMT2A, CRYZ, CARD8, CDT1, TRIQK, HSPA4L, GLDC, VDR, FANCI, C5orf34, MYL9, PALLD, JAM2, GLRX, CDCA3, CORO1A, DAAM1, HECW2, CCDC88A, KEAP1, NUDCD1, ERI1, BRIP1, MLYCD, ABCA6, PLGRKT, TMEM97, AMOTL1, MFAP5, SFXN5, KLHDC1, GTSF1L, RAP1GDS1, ZNF215, GTSE1, MPHOSPH9, SLC25A12, B3GALT2, ZNF439, LPAR5, SEC16B, ETFA, DARS2, CHAF1A, CENPA, C8orf48, RNASEL, GM2A, ALDH18A1, EPS8L2, MOB1A, PPCDC, NPM3, TMEM218, THG1L, NUP37, C21orf58, ANXA5, HOPX, MINPP1, PCNA, PRADC1, SELL, ECH1, PDCD6, RPGRIP1L, POLE2, HES2, SLX9, CAMK1, CASKIN2, DENND4C, EPB41L4A, HELLS, PDGFA, FES, KNL1, ATP6V1C1, LCP1, NDUFB2, LARP1B, SUGT1, DTX3L, TOX, RAD54B, KCNC1, ADGRE2, FNBP1L, RAB15, UBASH3B, CCDC171, RIMS3, TROAP, ALDOA, RAB23, FSCN3, RAD51C, TMEM201, FIG4, CDKL1, GBP1, MCUR1, RPRD1A, SCIN, UCHL1, GNGT2, ZNRF1, DOK4, RDM1, APOLD1, GPRIN3, CHM, FHOD1, TMEM126B, H2AC11, LY96, WDR59, FASTKD2, ALDOC, IDH1, UNC13D, CCT7, TSHR, CD1C, TLR10, ARMC10, SKA2, REEP6, PIGN, M6PR, SLC4A2, ZDHHC11, GIMAP2, MAT2A, PRMT2, ZWINT, RUVBL1, TCL1A, NCEH1, PDSS2, DCBLD2, PUDP, LRRC40, FDPS, CASP6, TMCO6, RGS12, GUCY1B1, ARHGAP22, DTD2, SACS, KNSTRN, RNASEH2A, RFC5, THNSL1, NBEAL1, ACAT2, NABP2, CD226, ALG8, POLA1, PDLIM7, PPIL1, PLAUR, SETDB2, SLC2A13, PRIMPOL, ZAN, AURKA, CPAP, ACYP1, MTHFD2, UQCC2, G0S2, GCDH, MRPS33, HYCC1, NOL3, BOLA3, ALDH7A1, STAMBP, SMC1A, IFI16, TRMT1L, PGPEP1, AP2B1, IMPA2, LANCL1, ADGRF1, DBN1, ZNF594, PDE6D, NUDT5, LOC389831, SMIM14, E2F7, GBE1, NCAPD3, ZGRF1, RECQL4, PNP, FCHSD2, NSMCE1, FKBP15, PARPBP, GPT2, CLHC1, TXN, NTN4, SLC19A1, CCNA2, KHSRP, H2AC6, PCCA, DPAGT1, CEP41, SNAPC3, VMP1, C9orf40, BMAL2, HDAC1, BBS7, ACOX3, AGPAT3, RACGAP1, GLE1, PGAM1, CENPI, ENOSF1, ZFP69, MID1, PRR11, RFC4, CETN3, FGL2, MAP2K6, ATPSCKMT, OSGEPL1, ADSL, HOXB7, POLR3G, EBF2, DMKN, DUT, IFT140, ST3GAL6, ALAD, SLC25A11, RDH10, CMSS1, ZNF287, TNPO1, PSMB9, ETNK2, NME1, ENG, TM7SF3, PIGF, HDHD2, PEX11A, KIFC1, DENND2D, USO1, BUB1, CCDC18, JAKMIP2, GPD2, WDR3, GART, MALSU1, PPFIA3, HSD17B6, ACOT7, KATNAL2, PLSCR2, SMARCAL1, INPP5B, TIMM13, PBK, TTLL12, H2BC5, ZNF780A, GALNT14, SNTB2, TTN, FKTN, STX7, SLX4IP, GNPDA1, GGH, RWDD2B, PEX3, MCM5, SLC16A10, CENPF, DHFR2, CCNE2, PCDHGB7, LIMA1, SLF2, CEP57L1, CISD1, AHRR, FIBP, CALML4, PAQR8, ESYT1, TOMM5, ADAM22, FBXO6, FABP3, ZDHHC16, GAPDH, LMO2, LNPK, ZBED8, MEF2C, RFX2, CENPM, WDR1, CYSLTR1, ARPC5, MTFR2, CIT, ZNF691, ASF1B, LAMP5, TTC16, ARL17A, AKIP1, CEP15, TALDO1, P3H4, NAPEPLD, TFDP1, TRIP13, PCYT2, SS18L1, POLQ, MECR, NHP2, PLCE1, CIBAR1, RFLNB, ZNF599, PAICS, ZFYVE21, INSR, MRE11, GZMH, UNC5C, CCN4, BMP2K, PDE4DIP, CR2, SLFN13, CADM2, WDR12, RNASE4, VPS45, SMAD2, GSTZ1, NDN, GATB, BORCS8, STK33, GPAT2, IL40, GSTM3, CBR1, PRPS2, ESPL1, CYBRD1, RTN4IP1, MPV17, TRIM69, H1-5, NUDT12, STIL, GSTM4, ZNF200, PFKFB1
Column: srep17957-s4.xls-Sheet1-FCD3_up
Caption: Supplementary Table S3

Genes (1315): FOXM1, PTPN9, NT5DC2, CLCC1, RECQL4, CD300A, AIM2, CSF1, SLFN11, SYK, C1S, PAIP2B, DIPK1A, MGLL, TRIM5, SHLD1, KIFC1, CEP70, TRMT1L, DEPP1, H2AC11, C1RL, ITGB7, CCNB1, PIGM, JPT1, CP, PLK4, MPND, RAB26, WDR76, SKA2, RNASE4, RAPH1, CTNNA1, YIF1B, ANXA3, MALSU1, VANGL1, LIMA1, HIBCH, ADA2, EPRS1, TRIM27, SOX2, ZNF114, LDLR, KNSTRN, NFATC4, RER1, CAMK1, SLC6A13, HSP90B1, CLDND1, CIT, CCDC61, C5orf63, CTSH, NLK, FERRY3, LACTB2, RTN2, CEP55, HSD17B8, ATP5IF1, MLEC, ADGRG5, RAD51AP1, SEC24A, LRTM1, ZNF215, RCN3, DIPK2B, FKBP11, ISL2, FAM161A, SELL, ALDH6A1, CSTB, CD9, ZNF835, CDRT4, PDIA5, FUT8, XBP1, HIPK2, DBF4B, CIMAP1B, SCIN, ZFP41, CRYGS, PLGLB2, PSRC1, KCNN3, AMOTL2, SMTN, ARMCX3, IFI35, TRIM69, GPT2, FOCAD, ZNF609, MAN1A1, CEACAM21, LMAN2, MND1, VDR, B3GALNT2, TMEFF1, BNIP3, CCDC88A, SLAMF6, ASRGL1, CXCL13, BUB1B, DNAAF1, KLHDC9, FRK, ARHGAP42, SCG5, RAB3D, H1-3, NEK1, CALML4, KATNBL1, HOXB3, CENPN, QDPR, ASTN1, GM2A, NDC80, MAGI3, PDAP1, OAZ1, NOS1, RPE, ACVR1, PRIM2, MRPS31, CAMSAP2, FIRRM, OGFOD2, TCF4, SAC3D1, H3C3, GIGYF2, SLC38A12, IL17RB, PDE6B, ZNF697, UBE2C, FANCI, ALDOC, MAPRE3, PRADC1, TRADD, GSTP1, STMN1, COMT, GTSE1, TEX9, CENPE, H2AC17, MTMR11, JCHAIN, PAPSS1, CENPK, METTL13, CKAP2L, PCTP, RIC8B, CDKN1C, RCBTB2, CLHC1, GPAT2, PIR, VDAC3, LIPH, ELP4, AARS1, PTGDR2, CLSPN, ZBP1, FBXW2, NT5DC1, MIB1, SKAP2, IGFBP3, POLE2, ANAPC16, ZFTRAF1, CIP2A, KIF21A, HSCB, ODF2, GZMB, SNAI3, H2AC6, PFKFB4, FAAH2, POP5, AK7, CIBAR1, NIPSNAP3B, DHCR24, CHAC2, FAM227B, EDEM3, BHLHE41, SRBD1, PTGR3, SAR1B, MKI67, PTPN18, FASTKD1, MFSD8, ESCO2, KIF2C, MID1, SGO2, AP1S1, NUSAP1, DENND6B, SHROOM1, PPM1H, RPN2, DTL, RAD52, YIPF2, MYL6B, POLR3B, PML, NQO2, RTEL1, HIRIP3, TMEM263, HELLS, ZRANB2, VPS37A, ALDH3A2, PREB, PTGR1, DYNLL1, TALDO1, ZNRF1, OSBP2, KIR2DL4, HMBS, E2F2, IFI27, TPMT, ARHGAP6, CDCA8, MUC20, GALE, HPGD, IRF2, CEP57L1, GPR180, SCRN2, NREP, NSD2, SLC17A9, SLC48A1, MACROD1, CBX2, MEAK7, APCDD1, TRAIP, CACNB4, NCAPG2, MINPP1, LYRM7, PLA2G12A, SSR1, ANKDD1A, BTN3A2, ALG8, PRPSAP2, ARHGEF6, ARSG, DSCC1, RACGAP1, ATOX1, HS6ST2, ASB2, ACOX3, HBEGF, TMBIM6, TMPRSS6, TFB1M, CADM1, STAT1, MANEA, DPAGT1, SLC38A5, ARHGEF39, NDUFC1, TNP1, HM13, RASSF8, MYB, CBS, FBH1, IFI30, SCN3A, AICDA, SPIN3, NAV1, DAD1, RPS27L, TBCK, PKD2, LIMD1, KIF18B, DAAM1, RASSF6, HOXB7, CHAC1, TBC1D31, CNPY2, FLCN, VEGFA, WBP2NL, KRIT1, PCLAF, JRK, SIL1, COMMD4, TRAM2, TSHR, BLM, SFMBT2, RNASEL, QSER1, CYFIP1, CRISP1, FLT3, ITM2C, CLPB, GRTP1, GRK6, MLKL, TRMT2A, SYNE2, SLC39A4, MPZL1, SHCBP1, ENTPD1, RAC2, FLT1, ZMYND11, CDC25A, APOL1, UBA5, LILRB1, METTL3, IFT80, HJURP, SEC31A, DNASE1, NPR2, WNT5B, TBX3, PDE7A, VPS36, SND1, KRTCAP2, C21orf58, ESPL1, TIA1, TRAF3IP3, TRIM25, KIZ, ELOVL6, ATG4B, MESP2, PYCR3, GIPC2, PDIA4, C6orf52, GAS2L3, TBC1D24, NLGN4Y, PRIMPOL, TCAIM, NCAPH, NRDC, SLC38A9, AGFG2, FCRLB, LRRC25, PELO, CTNS, CCNA2, GPR19, SLITRK2, TPCN2, MOGAT3, NFE2L3, GSTM4, GMPPB, RMI2, PPP2R1B, GMDS, EXO1, ORC6, KLF15, FANCB, GNGT2, BLNK, PLPP7, SYNGR1, NUDT5, NDUFAF3, AGPAT1, STT3B, FNDC3A, ZNF594, CEP44, ALDOA, ETNK1, KIF4A, FAH, CUTA, MOBP, TTK, MYBL2, TMEM181, HDDC2, APOBEC3B, ERAP1, KCNJ13, SYTL3, IRF4, CCL4, BKGD, SERPINI1, VPS45, ZBED8, RHBDF1, ANXA5, PDLIM7, UGDH, DRC9, NUDT12, TESMIN, CD27, SLC1A4, JAG1, CTNNAL1, ARFGEF3, DIXDC1, CADPS, ROR2, NPFF, RASEF, PPFIBP1, PIGK, SNX21, RPUSD3, RECK, KLHL22, DCAF12, MROH8, RNF213, RCAN1, TPST2, ZNF382, CALU, CENPI, INTS7, ARHGAP31, DEMA1, HSPA4L, VCAN, GNS, REXO1, ERO1A, STIL, JAK2, SLF2, RB1, PLOD1, NLRP7, EPM2AIP1, STT3A, PRDM1, AKR1A1, RRM2, RPRD1A, LVRN, OR5I1, MANF, KNTC1, MZB1, C1orf53, ICA1, NUCB2, DLGAP2, GUCY1B1, LAMP2, ANXA6, BCKDK, SFXN4, GJC1, CKS1B, SBSN, SCD, PNPO, LEP, EXT1, DHFR, SORBS2, LAX1, LMBRD2, KDELR3, OAS2, ENAM, USP48, HDLBP, CASP6, CAMKK2, H2AX, CEP162, RNASEH2A, DNAJC24, PPARGC1B, PPCDC, DQX1, HEMK1, LSP1, SASH1, CFAP97, SLC12A8, SLFN13, ARSA, CENPU, ICMT, RTN3, SLC47A1, MCM10, COPB2, DEPDC1B, CLIC5, RERGL, ZWINT, GPLD1, TG, THNSL1, PKP4, TPGS2, DTYMK, PBK, FADS2, USO1, DCBLD2, PCBD2, HMMR, ABCA9, NUDT14, CENPF, CLDN23, TMCO6, TROAP, MSRB2, CEP152, ECHS1, KDM5D, KLHL6, IL5RA, TONSL, SLC35B3, AQP3, BUB1, LARS1, IGIP, FGFR1OP2, ZC3HAV1L, CDC6, LMO2, CDT1, OSTC, ATRN, CCDC150, NOL3, IDO2, DOK4, GLCCI1, GZMH, FES, MAP7, ATXN1, NXPE3, ALDH18A1, CD96, PIN4, TOP2A, PPARGC1A, GPR82, FAM111A, CLIP4, KPTN, CCND2, GMPPA, MTBP, SLC44A1, MYO6, TMT1A, MAD2L1, UBE3D, FBXO6, CCDC163, SEMA4D, CPOX, P3H4, NCDN, PRDX2, BCAT1, FBXO16, GRAPL, FUCA2, FAHD2A, EPB41L4A, PPP1R21, B9D1, TAS2R14, CHDH, SPCS3, CYSLTR1, PHKA1, CRIPT, CWC27, MVB12A, FRMD4B, ZNF765, ENPP2, SPC24, CSDC2, H3C10, TLL2, SLC5A3, UQCC2, YIF1A, SEC61A1, RIMS3, ANKIB1, PTGDR, TMEM163, APOLD1, COL4A4, NCAPD2, CBR4, SSR4, LCORL, SH3RF1, KIF5A, NPL, MAGED1, SSX2IP, CDKN3, MICAL2, KCNA2, PAGR1, CYP1B1, TMA16, OIP5, ARHGAP18, ENOSF1, CHST12, ABCC5, FBXO43, MCM4, FSCN3, TMEM161A, CDC20, TECPR2, KHDC4, OTUD7A, SLC25A11, CSGALNACT1, PPIB, GRIK1, NAGA, IFI16, MROH1, ERI2, IRF7, CDC25C, CCDC13, SS18L1, MAST2, AK4, AK9, PEX6, KDELR2, ELL2, SPARC, UQCRQ, KHK, PCMTD1, TRERF1, FKBP14, NDUFA2, TBXAS1, PIMREG, PPOX, GALNT14, IDH2, RASSF4, CTBP2, EVI2A, SSMEM1, CDK5, GAMT, RAB40B, LARP1B, RRBP1, RNASEH2C, C18orf54, MTCL1, MELTF, SLC19A1, BCAN, HYOU1, DUSP22, OSBPL3, ZNF780B, NHLRC3, ZDHHC16, HEATR5A, HSDL2, TMLHE, TK1, CDK1, UGGT2, CCNB2, SPATA9, PUS7L, DLGAP5, CDCA3, SPATS2, SSPN, GLMP, STYXL1, NUDT22, MAST4, SELPLG, SEMA4A, MGAT3, PCGF3, HLTF, MDM2, GINS1, PALD1, AGPAT3, CYBC1, ITPRIPL2, MCUR1, LRRC1, SLC33A2, MOSPD2, KCTD1, CDK2AP2, ZNF718, RGS5, CTTN, CDCA5, CEP85, PHGDH, CDKN2C, ENO2, CASP10, SETDB2, AIFM2, ABCA6, PIGN, PCCB, RAB23, RTKN2, FAR2, TCF19, LDAH, STAT2, ACADM, PDLIM5, POLR2L, MAST1, FANCA, SANBR, PITPNC1, ZNF404, UBFD1, VWDE, AURKA, ITGAL, SIRPA, ITPR2, SPIDR, PHTF1, MRPS34, ZNF302, HPCAL1, SLC7A11, CEP41, PAM, MRI1, RASGRF1, NLRP11, DFFB, MMP8, BTN3A3, CBR1, ADH1B, MTIF3, KRT20, CREB3L1, CNTROB, SLC39A14, POLR1G, PRDM15, SPC25, IL6R, HYKK, RWDD2A, ANKRD28, SPAG5, GPR155, VWA5A, SKA3, PKHD1L1, SFXN5, LOC389831, MRPL35, GIT2, DHRS9, ZNF248, PGPEP1, NUDCD1, C1GALT1C1, LPXN, SCARB1, DPY19L1, AKR7A2, DEPDC1, DPY19L2, ZNF691, MMAB, FCGR2B, JMJD4, CFAP57, FAM149A, SLC9A9, E2F7, P4HA2, SLC35H1, POLQ, MYH10, KCNK1, BIK, CFLAR, COX11, PDK1, STON2, KCNK3, MRPL52, TPRG1, ARHGAP44, MINAR1, BARD1, PAICS, PLSCR1, UBE2J1, SDF2L1, RBM47, FKBP15, CREB3L2, NR0B1, ALDH7A1, COL24A1, IDH1, KLHL21, CPNE5, KDM4C, PDIA6, NEK2, ZNF546, HSD17B4, TMEM184B, ARV1, SOX30, MSRB1, RNFT2, ATG10, CA12, SPRED1, G0S2, DYRK3, TMEM218, P4HB, THYN1, NMRK1, PARS2, LRP6, CNTNAP1, CCDC14, ACRV1, ARHGAP30, ZNF710, MS4A4A, SLC10A7, DYNC2LI1, DPCD, PAPLN, FNDC3B, SAMD9L, TRPM4, STAU2, MYLK3, XYLB, SLC41A2, MFAP5, CDCA2, NABP1, BTN3A1, IGF1, RSU1, RUNX2, NBEAL1, AP2B1, DCC, ITGB3, XRCC4, MCC, LDLRAP1, TMEM120B, ORMDL1, WFS1, BTN1A1, AURKB, LAMP5, PARPBP, PUS7, RIDA, CCR2, PEX11A, CD46, ZBED2, CHID1, LPAR5, UHRF1, GAS1, CCDC85A, LRP8, MELK, SUV39H2, RAB3B, LRTOMT, PSME2, NCAPG, BRCA1, POU2AF1, SMG9, DOK3, KIAA0513, RNF170, ZBTB38, CD226, TJP3, KANSL1, PTP4A3, TICRR, MRPS11, EAF2, FZD2, TOP6BL, THOC2, C3orf70, KIF20A, CD180, DHDDS, UBE2T, LRCH3, PLCE1, IFNAR2, PRSS16, ROCK2, MAN1A2, ASPM, RAD54L, CCNF, BCKDHB, KIF14, TAFA5, PGM3, DST, UBAP2, CCR10, EHD3, SCFD2, KIF11, UNC13D, ABHD14A, PPP1R10, ATP8B2, CFAP54, NADK, CCDC15, GOLIM4, TTC17, HINT2, SOS1, ACOXL, CAMKMT, PIF1, DNASE1L2, KLHDC1, PSAT1, SLX4IP, OAS1, KANK1, SOX17, MCEE, ANG, SRPRB, CDC14B, ZNF572, TARP, SLAMF7, LIN9, H1-2, ANKRD36B, FLYWCH2, CADM4, BET1, NDFIP2, PARP2, CD38, RECQL5, TSHZ2, CHPF, GID4, PCSK1, CENPA, GTSF1L, AKAP19, TPX2, TXNDC15, CEP128, BMP8B, HERC4, SSR3, TRAP1, MEX3D, FBXL18, PALLD, PSPH, POLH, BHLHE22, PLXNC1, TYMS, IGL, ZMYND8, GAPDH, MYO1D, PCED1B, OPRM1, PPP3CB, INPP4A, MCM3, TRIB1, FCRL5, SMARCAL1, HASPIN, SLC33A1, BRI3BP, H3C6, CEP83, TNC, HYI, FCRL4, PIGF, ITGA6, AMOTL1, TTLL7, MYL9, FNTB, MINDY1, SLC25A40, SELENOS, NAGS, UGGT1, ATP2B4, OGT, WIPI1, EML6, SMCO4, PDE1C, KIF15, METTL15, RGS20, CD63, TXN, PRDX4, KHDC1, PSMA8, PXMP2, CCDC125, TECR, MTERF2, ORC2, PPHLN1, HDC, TPI1, ZC2HC1A, ANKH, CEP104, IQGAP2, RAD51, CPED1, P2RY6, RNASE6, NBPF4, SMC2, FCRLA, ECT2, PTCH1, INSR, KLHL34, DGLUCY, GPSM2, CANX, CTH, SSBP3, TMTC2, ABCB6, SEC24D, NIBAN1, DERL3, RAD54B, LY96, PCNA, MAT2A, TCEAL9, LRRD1, PINLYP, GYS1, CLGN, DONSON, GLS, TST, FERMT3, KCTD3, GGH, NANS, PLPP5, INPP5B, PCCA, NEDD9, FKTN, PRDX1, METTL8, PMS1, TNFRSF17, POC1A, EXD3, SGK1, CCDC18, KIF23, BICD1, ALG10, AUH, KIF24, GLRX, SLC35A1, ALDH8A1, PDZD2, ABHD6, GK, ATPSCKMT, VMP1, HCFC1R1, MRPL57, DCBLD1, ZKSCAN3, ALDH1L2, PYCARD, CCNE2, HSD17B12, CENPW, MAP2K6, PHPT1, XRN1, HFE, SAMHD1, KCNK6, BIRC5, CASP1, IFNAR1, MON2, CD44, ZDHHC11, NUDT6, PLS1, NUP43, H2BC5, PLA2G4A, MIF, CARD8, ACOT13, SEMA6D, NEGR1, THAP2, GMNN, BEX5, ARFGAP3, IFI27L1, NDUFA11, DNAJC1, NME1, BPNT1, ARPP21, CKLF, RBBP4, H3C8, TRIM36, KHSRP, RCCD1, LMF1, OTUD7B, CDH1, L3MBTL1, TMEM107, IFT140, ANLN, NAPEPLD, SLC38A10, CASP3, RAD50, N4BP2L2, CNKSR1, MAPK11, HSPB9, TBC1D8B, DIAPH3, CDC45, SIRT4, UCHL1, INCENP, EGFR, TPD52, DERA, TRIP13, ETV7, VSIG10, ACYP1, CAV1, CPAP, E2F8, TMEM106C, REXO2, SLC39A9, NUF2, C11orf24, CHST2, TNFSF10, HS2ST1, LEPR, TMEM45A, RFLNB, HMGB2, XRRA1, HEXD, CABLES1, GALK2, H2BC9, FBN1, LDHA, HDHD2, TMEM230, CRELD2, ADAMTS17, C19orf47, LXN, DPYSL2, SLC16A14, RPP25, PTTG1, EEF1AKMT1, SHMT1, PREPL, VPS41, OXR1, LRTM3, GAS6, GLDC, SLC35G1, FGD2, COMMD3, PRR11, FRZB, SRGAP3, SLC31A1, KCNK15, NEMP1, HMGN5, RFESD, SNTB2, SMC4, KIAA0930, AGO3, GOLPH3L, PCYT2, POLD3, TMEM258
Column: srep17957-s4.xls-Sheet1-FCD5__up
Caption: Supplementary Table S3

Paper: PMC4675970 (part 1 of 3)
